Source: Rummagene, which extracts columns of genes from supplementary tables. Genes are given as human symbols even where the study used another organism, and not in the table's order.

Genes (6): BMPR1B GHR LALBA PRNP SH2B1 SOCS2
Column: v1.xml-TABLE_4-Gene_Locus

Genes (5): BMPR1B FGF5 MSTN PRNP SP110
Column: v1.xml-TABLE_6-Gene_locus

Paper: PMC13528436
